Gene lists read by software from the paper's tables and supplementary files (Rummagene). Names were converted to human gene symbols, whatever the organism studied; row order is not kept.

Genes (86): ABLIM1, ACP4, ADAM23, ADAMTS17, ADSL, ALDH1A3, ALDH3A1, AP1M1, APEX2, BMP7, BTAF1, CAMSAP3, CDC42EP2, CDR2L, CDYL, CFH, CHD1L, CLINT1, CLTC, CRK, CTF1, CYP27B1, CYP7B1, CYTH2, DMTN, DNASE2, DOK4, ECHDC3, FGF18, FJX1, FOLR1, FOXC2, FOXD2, FOXE1, FUT6, FZD2, GABRA3, GPR27, GPR3, GSTM2, HAGHL, HAL, HILPDA, HOXB5, HPS6, IGSF8, INHBE, INPP4B, IRAK1BP1, ISG20, KCNK9, KRT2, KTN1, LAMC2, LRRN2, LUC7L3, MAGEB4, MED19, MMP15, MRPL49, MRTFA, MVD, NBL1, NDOR1, NFIB, OGFR, PCBP3, PFDN2, PPOX, PTPRCAP, RAB38, RBMXL2, RPRM, RTEL1, SLC36A1, SLC6A3, SPAG1, SPAG9, SPIRE2, SRI, STXBP1, TBC1D13, TMEM115, TNPO2, ZBTB7B, ZNF576
Column: pone.0140404.s001.xlsx-Sheet2-Gene_Symbol_As_in_database
Caption: worked. The full list of hits from the primary screen can be found in **S1 File**  Full list of hits from the primary screen.(XLSX)  Click here for additional data file

Genes (39): ANKRD62, CAMSAP3, CCDC51, CDR2L, CEP72, CFH, CLINT1, CYTH2, DMTN, DNAAF5, ENTREP3, FITM2, HILPDA, KCTD19, KRT2, LRRC30, LRRC8E, LRRN2, MAGEE1, MARCHF2, MED19, MIIP, NXPE3, PARP3, PLAC8L1, PPIP5K2, PSD4, PYDC2, RBMXL2, RPRM, RSPO4, SLC7A14, SMIM7, TENT5B, TMEM115, TMEM127, TMEM216, ZBTB7B, ZNF835
Column: pone.0140404.s001.xlsx-Sheet2-Updated_Gene_Symbol
Caption: worked. The full list of hits from the primary screen can be found in **S1 File**  Full list of hits from the primary screen.(XLSX)  Click here for additional data file

Paper: PMC4605695
